Paper: PMC8205492
Source: Rummagene, which extracts columns of genes from supplementary tables. Genes are given as human symbols even where the study used another organism, and not in the table's order.

Column: elife-65554-supp1.xlsx-File_1h_Lead_SNPs-closest_gene
Caption: successfully extract IPDs from >99% of available scans for each modality (Table 1 and **Supplementary file 1b**)  (a) Segmentation performance metrics. (b) Numbers of participants at each stage of the processing pipeline for different scan and data types. (c) Significant PheWAS associations. Only associations which are statistically significant after correction for multiple testing are shown. (d) Significant PHESANT associations. Only associations which are statistically significant after correction for multiple testing are shown. (e) LDSC intercept. (f) Genetic correlations between abdominal IDPs. (g) Genetic correlation between abdominal IDPs and other heritable complex traits. Only associations which are statistically significant after correction for multiple testing are shown. (h) Genome-wide significant lead SNPs. Columns are as follows ● trait: One of: volume, fat or iron ● organ: Organ ● var_index Index variant (in the format chr:pos:ref:alt:build) (All index variants are listed in GRCh37 coordinates) ● rs_id: dbSNP ID ● var_conditional: If a conditional signal, variants conditioned on, in the same format as var_index ● pv P-value ● pp: Probability that the lead SNP is the causal variant ● beta: Effect size (in standard deviations) ● closest_gene: Closest protein-coding gene ● closest_gene_dist: Distance to TSS of closest gene (i) Significant colocalisation with complex trait GWAS signals. (j) Significant colocalisation with gene expression. (k) Genomic control parameter for each trait computed using BOLT-LMM on an LD-pruned set of genotyped SNPs
Genes (122): ABO, ADCY5, ADCYAP1, ADGRG6, ALDH8A1, APOE, ARHGAP42, ARID1A, ARMC2, ASCC2, ASNSD1, ATF1, BAK1, BTN1A1, BTN2A2, BTN3A2, BUB3, C3orf80, CARMIL1, CASP8, CCDC12, CDCA2, CDKN2A, CDKN2B, CEBPA, CEBPB, CEBPG, CENPW, CTRB2, DDX1, EFEMP1, EGF, ELF1, FAF1, FAM25C, FGF21, GCKR, GPAM, GRP, GSTA2, H1-1, H1-2, H2AC1, H2AC12, H2BC11, H4C3, HBS1L, HFE, HHIP, HIC1, HOXD10, IGF2BP2, IP6K1, IQCN, IRF2BP2, IRS1, ITPK1, KCTD17, KIF1C, L3MBTL3, MAFB, MAPKAPK5, MAST3, MAU2, MTARC1, MTTP, MYO9B, NCAPG, OR10Z1, OR2B2, OR2C3, PABPN1L, PARP11, PDE4C, PDIA3, PDILT, PHC2, PLEKHA6, PLEKHM3, PNPLA3, PPARG, PPP1R3B, PROX1, PTCH1, RAPGEF1, REEP3, RNLS, RPGRIP1L, RPH3A, RSPO3, RTL1, S1PR3, SCAND3, SCGN, SCNN1A, SH2B3, SKIDA1, SLC17A3, SLC40A1, SMIM29, SPATA31H1, STC1, TBX2, TERT, TJP1, TM6SF2, TNFSF10, TNFSF13B, TNKS2, TOR1B, TP53BP1, TRAFD1, TRIB1, TRIM27, TSSK6, TWIST2, VEGFA, VSTM4, WNT7B, ZNF184, ZNF391, ZSCAN23

Column: elife-65554-supp1.xlsx-File_1j_Colocalization_with_gen-gtex_gene_name
Genes (65): ADCY5, ADGRG6, BABAM2, BAK1, BZW1, CASP8, CBFA2T3, CDHR4, DCAF16, DDX1, DIP2B, EFEMP1, EGF, FAM170B, FAM216A, FGFBP3, FLACC1, FRMPD2, GPAM, GPN1, GSTA1, GSTA2, H2BC12, HFE, HHIP, HMGN4, IL12RB1, INKA1, IP6K1, IQCN, ITPK1, L3MBTL3, LCMT2, MAST3, MPV17L2, MST1R, MTMR3, MTTP, NBEAL2, NRBF2, NRBP1, ORMDL1, PDE4C, PLEKHA6, PPP1R3C, PTCH1, PTEN, RAPGEF1, RNF123, SLC17A1, SLC17A3, SYNC, TMEM116, TMEM273, TOR1B, TP53BP1, TRIM27, TUBGCP4, UBA7, USP4, VSTM4, VTA1, ZNF322, ZNF362, ZSCAN9
